Source: Rummagene, which extracts columns of genes from supplementary tables. Genes are given as human symbols even where the study used another organism, and not in the table's order.

Genes (6): MGMT, APBA1, CDH1, CDKN2A, MLH1, RUNX3
Column: 41598_2018_32717_MOESM1_ESM.docx-2-Gene_Locus
Caption: methylation in each gene and locus was shown as bar graphs in Supplementary Fig. **S1**  Supplementary Figures and Tables

Paper: PMC6156585
